Paper: PMC9329324
Source: Rummagene, which extracts columns of genes from supplementary tables. Genes are given as human symbols even where the study used another organism, and not in the table's order.

Column: 41467_2022_31757_MOESM4_ESM.xlsx-Supp_Data_2_Multi-ancestry-Gene; 41467_2022_31757_MOESM4_ESM.xlsx-Supp_Data_3_Meta_UKB_T2D-Gene; 41467_2022_31757_MOESM4_ESM.xlsx-Supp_Data_4_LOO-gene; 41467_2022_Article_31757.nxml--Gene
Caption: We used whole exome-sequencing data from the UK Biobank (UKB)2**1**  Supplementary Dataset 1-13
Genes (12): KEAP1, COL5A3, INSR, TRIM40, PLIN4, PYGM, INHBE, ACVR1C, SLC5A3, ANKRD12, PDE3B, PLIN1

Column: 41467_2022_31757_MOESM4_ESM.xlsx-Supp_Data_6_proteins-title
Caption: We used whole exome-sequencing data from the UK Biobank (UKB)2**1**  Supplementary Dataset 1-13
Genes (1452): PDGFRA, GPNMB, AMIGO2, SCP2, MERTK, SMAD1, IL5, GFRA3, EDA2R, RIGI, SCARA5, LILRA2, NAMPT, USP8, FMNL1, FLT3, GP1BA, PDCD6, HAO1, CCL25, ADGRB3, LILRA5, IL10RB, MANSC1, CCL22, ICAM1, INPPL1, TIE1, NCS1, SPINT2, CLEC6A, ESM1, IFNGR2, MYO9B, PGLYRP1, CDKN1A, IL10, EPHA10, RBP2, WFDC2, SULT2A1, ABL1, VWC2, GRN, ADH4, PLA2G4A, RASSF2, MED18, ARHGEF12, CCL3, IL17C, MSLN, MAPT, PODXL2, AREG, LEPR, HAVCR2, FCRL3, SERPINE1, SKAP2, GPA33, CCN3, FLRT2, TSLP, GALNT7, ARTN, CD200, DCN, VNN2, C4BPB, MATN2, TPSAB1, LIFR, PREB, SELE, ITGAV, CCN1, FABP2, UXS1, THBD, S100A12, GSTA1, LGALS4, GH1, SIRPB1, MYOC, CD69, ATP6V1D, IL2RB, PCDH17, CCL5, FASLG, RARRES2, CLTA, RSPO3, TRIM5, CD274, NCR1, SSB, LY96, CEACAM1, PSME1, ODAM, IL32, YES1, CNTN5, CD99L2, TNFSF14, IL19, RRM2, CXCL16, KLK13, C2CD2L, CD163, GRPEL1, NUDT2, ENTPD2, ITGA6, NID2, TAFA5, CSF1, CALCA, DCTN1, GP2, MVK, PPP1R12A, TSHB, CAMKK1, MDK, CD177, PEAR1, CLEC4G, ILKAP, GPC1, OMD, PTPRS, ARHGAP25, CLSPN, IL4, CAPG, BACH1, CCL11, TNFAIP8, CDC37, CTSF, NPTN, PDGFRB, ABHD14B, ICAM3, SFTPD, SELPLG, UBAC1, AMN, SLAMF6, AGRP, ANGPT2, FABP1, ITGB1BP2, IKBKG, CD164, IFNLR1, PLAU, BID, BLMH, FCRL5, TNFRSF10A, DAB2, GALNT2, KLK11, ENO1, CEP164, TGFBR3, RAD23B, CLEC4D, CD40, MAX, RGMA, TSPAN1, CPPED1, ACY1, ADGRG1, KLK8, PRTG, LAIR2, TACSTD2, AOC3, CD200R1, EFNA1, NRP1, HK2, CA12, FES, CD58, HSPA1A, PSPN, CPB1, LILRB4, LAYN, CDCP1, RETN, NRCAM, HMOX1, CCDC80, PSRC1, FURIN, MFAP3, SERPINA9, SMAD5, ENTPD5, LSM1, NPPB, VCAN, METAP1, CD300E, IL4R, CGREF1, KLRD1, LRPAP1, FAM3B, ERBB4, LY75, PDGFC, ACOX1, PRTN3, MITD1, CLEC11A, RCOR1, NMNAT1, GALNT3, CARHSP1, TNFRSF13C, TNFRSF9, CA14, IRAK1, ANXA5, SRC, CXCL10, APRT, CPM, CA4, PLAT, TNFSF13, PQBP1, LEFTY2, NPDC1, FLT1, CHRDL1, VAT1, RP2, IDUA, IL33, ACP6, SCGB3A2, ELOA, AXL, CD14, RAB6B, DCTN6, CNTN4, MGLL, SUMF2, CD6, LDLR, APLP1, TXNDC5, TCL1B, CDH6, VASN, EBAG9, AKT3, TNFRSF8, GSTP1, CDHR2, DRAXIN, SLC39A5, DDAH1, GALNT10, EPO, NEFL, GBP2, MMP3, PTH1R, SERPINB6, LGALS3, STAT5B, IGFBP2, CD55, ZBTB17, HGS, RRM2B, PTN, REG4, ST3GAL1, IL18, GGA1, ITGB2, SPINT1, SPRY2, XG, SUSD1, SCARB2, TXNDC15, SSC5D, TNFRSF19, ARNT, PNLIPRP2, CHEK2, ADAM15, NELL1, VMO1, IL15, NXPH1, PPP1R9B, CCL14, CPA1, MAP2K6, COL18A1, FABP4, EFNA4, SPINK1, KLK4, SELP, PM20D1, AMBP, DAPP1, AGR3, TGFBI, LRP11, PPCDC, MSTN, GFRA2, FYB1, TIMP4, MSRA, ANXA10, MARCO, CD48, GPKOW, SPARCL1, TCL1A, IGFBPL1, WFIKKN1, ASAH2, VCAM1, ITGB7, XCL1, VTCN1, OSCAR, HDGF, LACTB2, F2R, PAK4, EPHB6, CCL7, SLIT2, CD302, GZMH, GNE, TIGAR, TNFRSF4, FUT8, LILRB2, LAT, DAG1, SIRT5, CEP43, LILRB1, TPPP3, HEBP1, PTX3, CDSN, CLPS, MMP13, ACTA2, GGT1, ANG, KRT5, PRSS2, FIS1, TPT1, MEGF10, KIR2DL3, FBP1, TBCC, LAMP2, VPS53, HSPG2, ATP6AP2, CHI3L1, SCLY, LGALS1, BIN2, KYAT1, LAIR1, CD2AP, ANGPT1, THBS4, ENPP2, NOTCH1, CDHR5, CSF3, MEGF9, IGFBP7, HARS1, PXN, STK4, FOLR2, CXCL9, FCN2, PRKAB1, IKZF2, DUSP3, CTSS, TNFRSF12A, DNER, TRIM21, SESTD1, PMVK, RILP, SPINK5, CCL17, IL17D, THBS2, SH2B3, GFER, DCBLD2, IL1RAP, RWDD1, PSMG3, HSP90B1, PADI2, SKAP1, NFASC, CD22, CCN4, FCRL2, CCN2, FAS, ENPP7, NDUFS6, PLXDC1, STX8, CNPY2, LGALS9, PSIP1, SF3B4, TNF, TMPRSS15, PRKRA, AXIN1, PLAUR, NOMO1, SEZ6L2, PLTP, CRHBP, AGRN, ARG1, BCAN, LRRC25, COL9A1, CTSO, ACP5, MAP4K5, WFDC12, CXCL17, FGF21, FOXO3, PON3, BAG3, RBKS, SEMA7A, TNFRSF10B, CRELD2, ITGB1, THY1, LAG3, CLEC7A, CDH1, CHL1, RHOC, NELL2, FCRLB, CD34, AZU1, CRIP2, ICA1, RTBDN, GDF15, PIK3AP1, ECE1, ASGR1, MESD, ATOX1, TNXB, FABP6, EFEMP1, BAMBI, PROK1, EIF5A, CD93, HSD11B1, CBLN4, DSG4, LRRN1, KRT18, CCS, MATN3, TNFSF10, CCL20, PRDX3, FXN, ALDH3A1, DCTN2, CTRB1, CD46, REG1A, CNTN2, SNAP29, BOC, CD40LG, XPNPEP2, CCL23, MCAM, LYPD3, EZR, TP53, OXT, CASP1, C2, CEACAM3, CDNF, WFIKKN2, IL17F, DNAJB8, LSP1, DBNL, DNAJA2, COX5B, DKK1, DPEP1, PECAM1, TXLNA, ITM2A, BMP4, KRT14, IL1A, CHAC2, BLVRB, SLAMF1, PPME1, NCF2, NME3, DKK3, LTA4H, ENG, AFP, ULBP2, HPCAL1, WWP2, ADAMTS16, STXBP3, KLK10, ENTPD6, IL18R1, GDNF, ACVRL1, TGFBR2, CBLIF, CCL24, SIAE, CD83, ROBO2, ERP44, SIGLEC6, AHSP, GGH, RNASE3, LBP, BAG6, F11R, HPGDS, AGXT, BGN, FGF5, DGKZ, YTHDF3, PIGR, HYOU1, GHRL, ADAM22, MDGA1, TREM2, IL6R, MSMB, CD5, EDAR, APBB1IP, SERPINB9, MFGE8, NDRG1, MTPN, HBEGF, PON2, FRZB, CEP85, MUC13, CRLF1, TPP1, ERBB3, DBI, XRCC4, ING1, LRIG1, NOS3, FGFBP1, TBCB, CST7, PAG1, DPP4, OSM, TMPRSS5, TNFRSF11B, FKBP4, CEBPB, HEXIM1, KIFBP, NT5C3A, PRTFDC1, SMOC2, IFNGR1, SOST, NRTN, RARRES1, IL15RA, PTK7, APEX1, ICOSLG, NOS1, ADM, MAPK9, CCL15, TBC1D17, CD99, TGFB1, CTSD, ACTN4, MGMT, CORO1A, EPS8L2, SCG3, TFF3, CXCL6, PRELP, DIABLO, AGER, PILRA, PRKCQ, SH2D1A, FLT4, MPI, HSPB6, CASP2, SPINK4, ANGPTL4, C1QA, FSTL3, GH2, CTSZ, CNTN1, NTF4, CD63, MPIG6B, CHGB, FKBP1B, AKT1S1, CD84, LXN, CTF1, SPINK6, LHB, TP53INP1, PDCD1, ALDH1A1, SFTPA2, FST, DDC, CST3, CLEC4C, SUGT1, TFRC, IL6ST, SAMD9L, KLK6, NPY, CCL26, FHIT, TREML2, FUCA1, CXCL14, FUS, KCNIP4, IL17RB, BST2, LGMN, NUDC, IL20, VIM, ADA, ENPP5, KITLG, SEMA4C, GLT8D2, LYN, GAS6, PLA2G7, ERBIN, NTRK2, TNFRSF14, FCRL1, MNDA, PILRB, TMSB10, CNPY4, NECTIN2, RABGAP1L, DPY30, CRTAC1, CLMP, HS3ST3B1, C1QTNF1, CNTN3, PLA2G10, CD74, CRX, BPIFB1, VASH1, CCL28, TNFRSF13B, CCL13, PTS, OPTC, F9, PRDX6, HCLS1, FCAR, ANXA3, CCL19, SOD2, COL6A3, RTN4R, GP6, CES3, SORD, AMY2B, LILRB5, MLN, CES1, CTRC, LAMA4, CTSH, PPIB, DUOX2, LYPD1, CLSTN1, CELA3A, LHPP, KAZALD1, NSFL1C, PFDN2, CXCL1, OSMR, CCL2, TNFRSF6B, UMOD, IGF2R, PSMD9, DOK2, COMT, LRP1, ACE2, CRIPTO, IL18RAP, BAIAP2, IL2RA, CD109, TNFRSF10C, SLC16A1, TIMD4, PADI4, LAMP3, CA13, METAP1D, ANGPTL1, PVR, IL2, MME, PRCP, PNPT1, GCNT1, B4GAT1, ALCAM, MEPE, KIR3DL1, PAEP, FABP5, CASP8, ESAM, ADAMTS15, ENO2, PFKFB2, S100P, CTSL, JAM2, CRH, TST, FGF19, WIF1, CD59, SUSD2, CCN5, LAT2, P4HB, CHRDL2, MIF, ACAA1, EIF4B, IL16, SMPD1, MANF, PLIN3, PLXNB3, GHRHR, ICAM5, LPL, HMOX2, IQGAP2, MMP9, VAMP5, MAGED1, CLSTN2, FCGR2A, RANGAP1, HNMT, PVALB, LCN2, SNCG, CLUL1, ACAN, SCRN1, ANXA4, PAPPA, HAVCR1, SERPINB8, TYMP, CALB1, PRDX5, VSIG4, IL5RA, WASF3, CCL21, RUVBL1, ROBO1, BCL2L11, IL18BP, CFC1, SERPINB5, IL7, AOC1, NPTX1, CXADR, NTRK3, ATXN10, NT5E, EPHA2, LAP3, CETN2, SPP1, KLB, CRKL, CDC27, TFF1, MAEA, KDR, DPT, NECTIN4, FAM3C, LPO, MMP8, PDP1, KLK14, FOXO1, CD300LG, SPARC, CD209, CHIT1, CLC, SERPINA12, MOG, FKBP7, TFF2, MMP7, TNFRSF21, SDC4, CA2, GFRA1, AHCY, LGALS8, CDH17, DKKL1, GLO1, SCARF2, CANT1, ERBB2, SERPINA11, CGA, AMFR, GSTA3, GLB1, REG3A, CLEC14A, MPO, VSTM2L, CA9, CTSC, ICAM2, PLIN1, PLA2G15, CD33, CTSV, TANK, GRAP2, GLRX, GRK5, IL1B, GCG, MPHOSPH8, PCOLCE, RELT, IGFBP3, THPO, SSC4D, OGFR, COL1A1, KLRB1, NUB1, IL12RB1, AMBN, EGF, CR2, CA3, BTN2A1, DSG2, SLAMF8, CNDP1, PSMA1, SCG2, CD276, VEGFA, BIRC2, CCL16, TIMP3, IL3RA, LBR, EIF4G1, WARS1, HMBS, F3, PTPRM, NRP2, CSF2RA, ADAMTS8, ANXA11, ATG4A, STIP1, GOLM2, CCL27, TDRKH, HTRA2, PTPN6, REN, ATP6V1F, TIA1, STX16, CLEC1B, SPON1, SHMT1, CES2, FGFR2, MUC16, IDS, IL11, MB, CRISP2, SFRP1, CA1, SIT1, L1CAM, LTBR, NPM1, STX4, NUDT5, ITGA11, SEPTIN9, CD207, PLA2G1B, HS6ST1, CC2D1A, PPP1R2, IRAG2, CD1C, WNT9A, SIGLEC9, CD70, SIRPA, ADA2, FABP9, CCL18, SIGLEC15, MAP3K5, SCGB1A1, SMPDL3A, TGFA, AIF1, PI3, SORT1, PAMR1, FXYD5, NFATC3, TRIAP1, APOM, CEACAM8, ENAH, TNR, LEP, GPC5, ARSA, C19orf12, PTGDS, PTPRF, PIK3IP1, EGFR, RNASET2, PCDH1, DPEP2, RABEPK, FLT3LG, IL17RA, COPE, RGMB, CD300C, SIGLEC5, DCXR, SMARCA2, CD38, SEMA4D, ANPEP, SLAMF7, CALCOCO1, SEZ6L, SOD1, IL12B, ADGRE2, ADCYAP1R1, CXCL13, PTPRN2, MAD1L1, HAGH, APOH, REG1B, PDCD5, BMP6, AMY2A, IL13, CXCL8, CXCL12, TYRO3, IL13RA1, FKBP5, VSTM1, CLEC4A, KRT19, HNRNPK, PLXNA4, NOTCH3, DLL1, TEK, IL20RA, PGF, LTBP3, PPY, RGS8, ZBTB16, HGF, OMG, PDLIM7, CST5, MSR1, RSPO1, PROC, IRAK4, CA11, FOSB, BCR, TNNI3, CCL4, BANK1, CRTAM, KLK12, PKLR, GUCA2A, ART3, MRPL46, IL1R2, CDKN2D, IPCEF1, ATP5PO, VEGFC, EPHX2, APP, PRL, PCSK9, PRSS8, CRACR2A, CXCL11, FGF23, CREG1, CHMP1A, NPPC, NFKBIE, GUSB, EDIL3, CRIM1, EGFL7, ITGB5, CD28, ATF2, AARSD1, TNFSF11, CXCL3, SETMAR, MMP1, NINJ1, PRKAR1A, VPS37A, SFTPA1, ALPP, GBP4, CCT5, SDC1, OGN, CD8A, SLITRK6, DDR1, DNPH1, VTA1, IL1RN, TFPI, STX6, STC1, GNLY, CNST, LPCAT2, MET, CEP20, SPON2, CDHR1, GDF2, DPP10, IVD, DSG3, KYNU, SNAP23, LY6D, NAAA, AGR2, EGLN1, ROR1, OLR1, SCGN, PEBP1, SEMA3F, IL1R1, F7, FLI1, IGSF8, RET, AIFM1, EPCAM, KLK1, ADAM23, NGF, INPP1, DTX3, PAM, CD160, CIAPIN1, CPE, FCER2, CD244, SIGLEC1, SCARB1, PDCD1LG2, QPCT, SRP14, ADAM8, PARP1, CDH3, ITGB1BP1, IGFBP1, S100A16, ADGRE5, MASP1, PLA2G2A, CPA2, PBLD, DCTPP1, DPP7, PSG1, BAX, SNX9, GKN1, CDON, PTEN, IFNL1, MILR1, POLR2F, TFPI2, ICAM4, EREG, CASP3, GOPC, OBP2B, TNFRSF1A, IL10RA, S100A11, CCL8, MCFD2, THOP1, B4GALT1, PTPN1, GGT5, MFAP5, INHBC, TACC3, RASA1, LTO1, DRG2, SORCS2, MMP12, FCGR2B, TRAF2, SPOCK1, PRSS27, CDH5, ANKRD54, AK1, SULT1A1, FMR1, TPMT, DFFA, FETUB, FCRL6, CLEC10A, GFOD2, CLEC1A, PRDX1, FOLR1, VWA1, RAB37, ITGAM, MAVS, SIRT2, VWF, DNAJB1, VEGFD, ITGA5, CLEC5A, CRNN, EPHB4, SRPK2, GLOD4, FGF2, SLC39A14, TNC, TBL1X, AKR1C4, PDGFA, IL33R, CXCL5, NUCB2, GYS1, LYPD8, FOLR3, ISLR2, LYAR, FAP, MMP10, JCHAIN, GFAP, WAS, RBP5, GPR37, DNMBP, RNF41, CD4, STK11, ANGPTL7, SIGLEC10, IL17A, TARBP2, DLK1, SMOC1, CRADD, CNTNAP2, IL36R, IL34, STAMBP, CPVL, KIRREL2, SCAMP3, PODXL, PHOSPHO1, ATP5IF1, IFNG, KIT, PPM1A, MEP1B, USO1, TNFRSF11A, VSIR, DPP6, NID1, NTF3, TNFRSF1B, TCN2, ITIH3, STC2, DARS1, NCAM1, ARID4B, IDI2, GAL, TINAGL1, FEN1, ST6GAL1, IGFBP6, IL7R, METAP2, ANGPTL3, NCLN, LIF, TXNRD1, BSG, HBQ1, ITGB6, COMP, NPTXR, KEL, IMPA1, SCARF1, CA6, CD79B, CX3CL1, CPXM1, CRHR1, JUN, IL24, BRK1, DKK4, EPHA1, ARSB, STK24, EIF4EBP1, ARHGAP1, CLPP, PDGFB, HYAL1, S100A4, NBN, CLIP2, CD300LF, DECR1, CD27, NBL1, LTBP2, BST1, TIMP1, COL4A1, IL6, BTC, CST6, SLITRK2, NCK2, MZB1, SLC27A4, TBC1D23, TLR3, CDH2, NFATC1, PLXNB2, NADK, ISM1, COLEC12, NCAM2, SERPINB1, CALB2, TGM2, IGFBP4, FADD, PARK7, MIA, CKAP4, BCAM, CA5A, GZMB, AKR1B1, SIGLEC7, PSME2, CTSB, TJAP1, NCAN, IGSF3, RAB6A, ANGPTL2, BTN3A2, MZT1, CEACAM5, DSC2, TNFSF13B, CDH15, TBC1D5, FGR, CASP10, ADGRG2, ADAMTS13, WASF1, CEACAM21, PLPBP, HSPB1, GMPR, QDPR, GZMA, GSAP, LY9, PPP3R1, CSTB, TNFSF12, IGF1R, LTA, CERT1, FCGR3B, IL22RA1
